Paper: PMC7119214
Gene lists read by software from the paper's tables and supplementary files (Rummagene). Names were converted to human gene symbols, whatever the organism studied; row order is not kept.

Column: IJSC-13-055.nxml--Gene
Caption: as KNG1 (degree: 24), AGT (degree: 23), NPY (degree: 16) and ADCY2 (degree: 14) (**Table 1**)  The top 15 of differently expressed genes (DEGs) with higher degree in the protein-protein interaction networkAGTKNG1NPYVEGFAPPBPPPYCD36CXCL12ADCY2RHOMEP1ACXCL9CCR6CCL20NCF1
Genes (15): ACACB ADCY2 AGT CCL20 CCR6 CDX2 CHRD CXCL12 CXCL9 KNG1 NPY PPBP PPY TGFB3 VEGFA

Column: IJSC-13-055.nxml--Gene_1
Genes (15): ABCA4 ACACB ADCY2 AGT CD36 CDX2 EPHA7 KNG1 NCF1 NPY PASK RAB11FIP1 SLC28A3 SLC5A1 VEGFA

Column: IJSC-13-055.nxml--Gene_2
Genes (15): ADCY2 AGT CCL20 CCR6 CD36 CXCL12 CXCL9 KNG1 MEP1A NCF1 NPY PPBP PPY RHO VEGFA
